Paper: PMC4525211 (part 2 of 3)
Source: Rummagene, which extracts columns of genes from supplementary tables. Genes are given as human symbols even where the study used another organism, and not in the table's order.

Column: ncomms8743-s6.xls-Sheet1-The_Up_and_Down_regulated_genes_from_EZH2si_and_MEG3si_were_selected_by_fold_change_2_-2
Caption: Supplementary Data 5The deregulated genes as detected by microarray after MEG3 and EZH2 downregulation in BT-549 cells and the overlap between the MEG3 and EZH2-dependent genes
Genes (1663): ABCC5, ABCD3, ABHD17C, ABHD18, ACBD3, ACER3, ACIN1, ACKR3, ACSL4, ACTA2, ACTC1, ACTR2, ACVR1C, ADAMTS1, ADAMTS6, ADAMTS9, ADCY3, ADGRB2, ADGRG1, ADGRL3, ADHFE1, ADI1, ADM, ADNP, AFF3, AFF4, AFTPH, AGAP4, AGAP9, AGFG1, AGO2, AGRN, AGT, AGTR1, AHI1, AHNAK2, AHRR, AIFM1, AIG1, AIMP1, AK2, AK8, AKAP19, AKR1C3, ALCAM, ALDH2, ALDH3A2, ALDH3B1, ALDH6A1, ALDH8A1, ALG13, ALKAL2, ALMS1, AMIGO2, ANAPC10, ANAPC5, ANGPT1, ANK1, ANKH, ANKRD10, ANKRD12, ANKRD28, ANKRD36B, ANKS1B, ANOS1, ANP32A, ANP32E, ANTXR1, AOPEP, AP1S2, AP3B1, AP3M2, APC, APOC4, APOOL, ARB2A, ARFGEF3, ARG2, ARHGAP5, ARHGEF10L, ARHGEF2, ARHGEF40, ARHGEF7, ARID1B, ARID4B, ARID5B, ARIH1, ARL10, ARL15, ARMC8, ARMC9, ARMCX2, ARNT, ASAP1, ASB3, ASH1L, ASPM, ATF2, ATF3, ATN1, ATOH8, ATP11C, ATP13A3, ATP1B1, ATP2A2, ATP2C1, ATP6V0A2, ATP6V0E1, ATP6V1G2, ATP8B1, ATRNL1, ATRX, ATXN1, ATXN2, ATXN3, AVIL, AZIN1, B2M, B4GALT1, BACH2, BAG5, BCAS4, BCL10, BCL6, BCL7A, BCL9L, BCOR, BDP1, BEX1, BEX3, BHLHE41, BICD1, BLOC1S5, BLTP2, BLZF1, BMP2, BMPR2, BNC2, BNIP3, BOC, BOD1L1, BOLA2, BPI, BST2, BTN3A1, C11orf96, C14orf132, C1GALT1C1, C1RL, C1orf198, C21orf58, C22orf23, C2CD4A, C5orf15, C6orf58, C6orf62, C9orf43, CA12, CABIN1, CACHD1, CACNA1C, CADM1, CADM2, CALD1, CAMK1D, CAMK2N1, CAMLG, CAPN2, CAPZA1, CASK, CBL, CBX3, CBX5, CC2D2A, CCDC121, CCDC136, CCDC152, CCDC181, CCDC80, CCDC82, CCDC91, CCL2, CCL5, CCN4, CCT4, CCT8, CD24, CD46, CD47, CD58, CD59, CDC14A, CDC14B, CDC42SE2, CDCA7, CDH2, CDH24, CDH6, CDHR3, CDK13, CDKL2, CDKL3, CDON, CDS2, CELSR3, CEMIP, CENPI, CEP152, CEP295, CEP68, CEP95, CERT1, CFAP44, CFAP96, CFH, CFHR1, CFLAR, CGAS, CHD2, CHODL, CHRDL1, CHRM3, CHST11, CIAO1, CIC, CIDEC, CIMAP1B, CLCA2, CLCN5, CLDN20, CLDND1, CLIC4, CLK4, CLN8, CLOCK, CMPK2, CMTM8, CNIH4, CNKSR3, CNOT2, CNOT3, CNTN4, CNTNAP2, CNTNAP3B, COA1, COBLL1, COL12A1, COL13A1, COL15A1, COL1A1, COL1A2, COL21A1, COL3A1, COL7A1, COL8A1, COL9A2, COMMD1, COMMD10, COPA, CORO6, COX20, CPAP, CPD, CPEB4, CR1, CRACR2A, CREB5, CREM, CRISPLD1, CRLF3, CRLS1, CSAD, CSGALNACT1, CSMD3, CTDSP2, CTDSPL, CTNNB1, CTSO, CUL1, CUX1, CUX2, CXCL8, CYB5R4, CYP1A2, CYREN, DAAM1, DACH1, DACT1, DAPK1, DAPP1, DCAF4, DCAF8, DCBLD2, DCLK1, DCLRE1C, DDAH1, DDHD1, DDIT4L, DDR1, DDX17, DDX3X, DDX42, DDX6, DDX60, DDX60L, DENR, DEPDC4, DEXI, DGKI, DHRS12, DHRS13, DHRS2, DHRS3, DHRS9, DHX40, DHX9, DIAPH2, DIO2, DIP2A, DIP2B, DIS3L2, DISP1, DLG5, DLGAP4, DMAC2L, DNAJB4, DNAJC6, DNAL1, DNM3, DNMT1, DNPEP, DOCK10, DOCK11, DOCK5, DOCK9, DOK6, DORIP1, DRAM1, DSE, DSP, DTWD1, DUSP4, DUSP5, DYNC1LI2, DYNC2H1, DYNLRB1, DYRK2, EBF1, EBF2, ECPAS, EDIL3, EEA1, EED, EEF1D, EEF1G, EEPD1, EFNA1, EFNA4, EFNA5, EGR1, EGR3, EHMT1, EIF2AK2, EIF3B, EIF3C, EIF3M, EIF4E, EIF4E2, EIF4G1, EIF5A, ELAVL2, ELL2, ELL3, EMC3, EMILIN2, EML1, EML4, EMP2, ENO3, ENPP2, ENY2, EPB41L2, EPG5, EPHA3, EPHA4, EPHA5, EPSTI1, ERAP2, ERBIN, ERC1, ERFE, ERICH1, ESCO1, ETNK1, ETV1, ETV7, EVA1A, EXOC3L2, EXOC4, EXT1, EYA3, EZH2, F2R, F2RL1, FAM107B, FAM110B, FAM111B, FAM120A, FAM120AOS, FAM135A, FAM13C, FAM161A, FAM162A, FAM171B, FAM217A, FAM76A, FAM76B, FAR2, FARP2, FARSB, FASTKD2, FAT3, FBN1, FBRSL1, FBXL7, FBXO32, FBXO41, FBXO42, FBXW12, FCF1, FECH, FEM1A, FER, FGFR1OP2, FGFR2, FHDC1, FHL1, FIBIN, FILIP1L, FLCN, FLNC, FLRT2, FLRT3, FLVCR2, FMNL2, FN1, FNBP4, FNDC1, FNDC3A, FNDC3B, FNIP1, FNTB, FOLH1, FOXC1, FOXO3, FRMD4A, FRY, FST, FUBP1, FUS, FXR1, FYN, FYRD1, FZD1, FZD4, GAB1, GABARAPL1, GABRE, GALNT12, GALNT13, GALNT16, GALNT2, GALT, GAN, GART, GATA3, GATA6, GATB, GATC, GBP1, GBP2, GCA, GCLM, GCNT1, GCNT7, GFM1, GFRA1, GGA1, GGPS1, GIPC2, GIT1, GJA3, GK, GK5, GLCE, GLIPR2, GLIS3, GLS, GLT8D2, GLYATL2, GMPS, GNAI1, GNAS, GNB1, GNG2, GNL3L, GOLGA2, GOLGA4, GOLGA8A, GOLIM4, GOPC, GOSR2, GPATCH2L, GPBP1L1, GPC6, GPI, GPM6B, GPNMB, GPR161, GPR37, GRAMD2B, GRAPL, GRIK1, GRIPAP1, GRK5, GRM8, GSN, GSTA4, GTF2F1, GTF2H5, GTF3C4, GUCY1B1, GUCY2D, GULP1, H1-2, H2AC15, H2AC18, H2AC19, H2AC6, H2AC7, H2BC21, H3C4, HAUS2, HBS1L, HCN1, HEATR3, HECA, HECTD1, HECW1, HELLS, HELZ2, HERC4, HERC5, HERC6, HERPUD2, HEY1, HFE, HHIP, HILPDA, HIPK2, HIPK3, HIVEP3, HLA-E, HMCN1, HMGA2, HMOX1, HNRNPA3, HNRNPD, HNRNPH1, HNRNPU, HOMER1, HOMEZ, HOXA7, HOXC10, HOXC13, HPDL, HPSE, HS3ST1, HS6ST1, HSD11B1L, HSD17B12, HSDL2, HSP90B1, HSPB7, HTR2A, HTRA1, IAH1, ICE1, ID2, ID4, IDH1, IDO1, IER5L, IFI16, IFI35, IFI44, IFI44L, IFIH1, IFIT1, IFIT2, IFIT3, IFIT5, IFNE, IFNGR1, IGFN1, IL10RB, IL17D, IL6ST, IL7, ILF3, IMMT, INCENP, INO80D, INPP4B, INPP5A, INSYN2A, INTS4, INTS6, IP6K2, IPO11, IPO9, IQGAP1, IQGAP2, IREB2, IRF7, IRS2, ISG15, ITGA10, ITGB8, ITGBL1, ITPR1, ITPR2, ITPRIPL1, ITPRIPL2, ITSN1, JAG1, JAK1, JAM2, JPH2, JUN, KANSL1, KANSL1L, KATNBL1, KCNIP1, KCNK3, KCNMB4, KCNQ3, KCNS3, KCNT2, KCTD12, KCTD15, KDM1A, KDM4C, KDM5A, KIF13B, KIFAP3, KIRREL1, KITLG, KLC1, KLF5, KLF9, KLHDC10, KLHL18, KLHL2, KLHL22, KLHL24, KLHL29, KLHL42, KLHL9, KMO, KMT2C, KMT2E, KPNA4, KRCC1, KRTAP21-1, L3HYPDH, L3MBTL1, LAMB1, LAMP2, LAMTOR3, LARP4, LARP6, LARS1, LCA5, LDAF1, LDLRAD3, LEMD1, LEPR, LGALS3, LHX9, LIF, LIMD1, LIN52, LINGO2, LIPA, LMO3, LNPEP, LNX1, LOC728392, LOC728743, LONP2, LPCAT4, LPP, LPXN, LRATD1, LRFN5, LRP12, LRP1B, LRRC14, LRRC40, LRRC58, LRRC69, LRRFIP2, LRRN1, LSM14A, LSS, LTV1, LUC7L3, LURAP1L, LUZP1, LY6E, LYN, LYSMD2, LZTS1, MACF1, MACO1, MACROH2A1, MAFB, MAGED2, MAGEF1, MALRD1, MAML2, MAN1A1, MAN1A2, MAN1C1, MANEA, MAP1B, MAP1LC3B, MAP3K8, MAP6D1, MAPKBP1, MARCHF7, MARCHF9, MARCKS, MARK3, MATR3, MAVS, MBD3, MBLAC2, MBNL2, MBP, MCAM, MCF2L, MCM4, MCM8, MCTS1, ME1, ME2, MED13L, MED18, MEF2A, MEF2C, MEF2D, MEIS2, MET, METTL16, MFSD12, MFSD6, MICAL2, MID1, MINDY1, MIS18BP1, MIX23, MKLN1, MLLT10, MMP16, MNT, MON2, MORF4L2, MORN4, MPP1, MPP2, MRAS, MRC2, MRM1, MRPL39, MRPS18C, MSMO1, MSRB3, MSS51, MTBP, MTDH, MTHFD1L, MTHFD2L, MTHFR, MTMR4, MTPN, MUC20, MX1, MXRA8, MYH15, MYO1B, MYO1E, MYOF, MZT1, N4BP2, N4BP2L2, NACC2, NADK, NALF1, NAMPT, NANP, NAPEPLD, NASP, NAV1, NAV3, NBEA, NBN, NBPF1, NBPF10, NBPF11, NBPF12, NBPF8, NBPF9, NCALD, NCAM1, NCOA3, NCOA5, NDC1, NDNF, NDUFA5, NDUFAF4, NDUFB8, NDUFS8, NEBL, NECAB1, NECTIN1, NEDD9, NEGR1, NEK10, NEK7, NEXN, NFATC4, NFIB, NFKBIZ, NFX1, NGDN, NHLRC3, NID1, NKAPD1, NLN, NLRC5, NLRP1, NMRK1, NMT2, NOCT, NOL3, NOLC1, NOTCH1, NPAT, NPIPB3, NPR3, NPTN, NR0B1, NR2F1, NR3C1, NR4A2, NR5A2, NRDC, NREP, NRN1, NRP1, NRP2, NSD1, NSL1, NSMAF, NSUN6, NT5C2, NT5DC1, NT5DC2, NTN4, NTNG1, NTRK3, NUAK1, NUDCD3, NUDT11, NUDT12, NUDT15, NUDT16, NUP58, NUTF2, NXN, OAS1, OAS2, OAS3, OASL, OBSL1, OCIAD1, OFD1, OGT, OLFM1, OPN3, ORMDL1, OSBPL11, OSBPL8, OSBPL9, OSGIN2, OSR2, OTUD7B, P3H4, P4HA2, P4HA3, PABIR2, PABIR3, PABPC1L, PALLD, PALMD, PAN3, PANK2, PANK3, PAPPA, PAPPA2, PAQR3, PARP10, PARP12, PARP14, PARP8, PARP9, PAXBP1, PBRM1, PBX1, PCBP2, PCBP3, PCDH10, PCDH17, PCDH18, PCDH19, PCDH20, PCDH7, PCDH9, PCDHAC1, PCED1A, PCGF2, PCGF5, PCMTD1, PCNP, PCNX1, PCSK9, PDCD5, PDCD6, PDE1C, PDE3A, PDE4C, PDE4DIP, PDE5A, PDGFD, PDK3, PDLIM3, PDLIM7, PDP1, PDPK1, PDPR, PDXDC1, PDZD2, PDZRN3, PECR, PEG10, PER3, PEX3, PFKFB4, PGAP1, PGF, PGK1, PGLS, PGM2L1, PGM5, PGRMC2, PHACTR4, PHEX, PHF11, PHF14, PHF20, PHGDH, PHLDB2, PIAS2, PICALM, PIGT, PIGW, PIK3C3, PIK3R1, PIM1, PIN4, PITPNB, PITX1, PITX2, PIWIL2, PJA2, PKIA, PKN2, PLA2G4A, PLAAT3, PLAC9, PLAUR, PLCB1, PLCB4, PLCL1, PLEKHA1, PLEKHA5, PLEKHM1, PLGLB1, PLGLB2, PLOD2, PLPP4, PLSCR1, PLXDC1, PLXDC2, PLXNA2, PLXNB2, PMAIP1, PML, PMP22, PMS1, PNISR, PNMA2, PNPT1, POFUT4, POGLUT2, POGZ, POLA2, POLR2J, POLR2J2, POLR2J3, POP4, POU6F1, PPA2, PPARGC1B, PPDPF, PPFIA3, PPFIBP1, PPIL6, PPM1A, PPM1K, PPP1CB, PPP1R14B, PPP1R21, PPP1R3C, PPP1R9A, PPP2R3C, PPP6R3, PPWD1, PRAG1, PRC1, PRDX2, PRELID1, PRELID2, PRKAA1, PRKAB2, PRKAR1A, PRKAR2B, PRKD2, PRKD3, PRKDC, PRKG1, PRKRA, PRLR, PROCR, PROS1, PRPF38B, PRR14L, PRRC2C, PRRX1, PRSS12, PRSS35, PSG1, PSIP1, PSMD6, PSPC1, PTBP3, PTCD2, PTCRA, PTGFR, PTGIS, PTGS2, PTK2, PTN, PTP4A1, PTPN2, PTPN21, PTPN6, PTPRD, PTPRG, PTPRK, PTPRO, PTX3, PUM2, PURB, PWP2, PXYLP1, PYGL, QKI, QNG1, QPCT, QPRT, R3HDM2, RAB11FIP1, RAB12, RAB14, RAB27A, RAB30, RAB39B, RAD23A, RAD23B, RAD51B, RAD9B, RALGAPB, RALGPS2, RANBP2, RANBP9, RAP2B, RAPGEFL1, RAPH1, RASEF, RASGRP3, RASSF8, RBBP6, RBCK1, RBL1, RBM14, RBM15B, RBM25, RBM26, RBM39, RBM43, RBM6, RBM8A, RBMS1, RBMS3, RBMX, RBPMS, RC3H2, RDH10, RDX, RECK, REPS1, RERE, RETREG2, REV3L, RGCC, RGMA, RGPD1, RGPD2, RGPD3, RGPD4, RGPD5, RGPD6, RGPD8, RGS2, RHBDD1, RICTOR, RIF1, RIGI, RIN3, RIOK3, RIPK2, RIT1, RMC1, RNASEL, RNASET2, RND2, RNF10, RNF114, RNF128, RNF144A, RNF213, RORA, RPAIN, RPGRIP1L, RPL10, RPL17, RPL35A, RPL37, RPL37A, RPRD2, RPS11, RPS6KA2, RSAD2, RSF1, RSPH10B2, RSPO3, RSPRY1, RSRP1, RTN4, RUBCNL, RUFY2, SACS, SALL2, SAMD11, SAMD9, SAMD9L, SAMHD1, SAP18, SAP30L, SAR1B, SARM1, SATB1, SBF1, SCAF4, SCAMP1, SCAMP5, SCARA5, SCD, SCFD1, SCRN3, SCYL3, SDAD1, SDC2, SEC14L2, SEC22C, SEC24A, SEC24D, SEL1L, SEMA3A, SEMA3F, SEMA4F, SEPTIN10, SEPTIN7, SERINC4, SERP1, SERPINB1, SERTAD2, SESN2, SETBP1, SETD5, SETD7, SEZ6L2, SF1, SFRP1, SFRP2, SFT2D1, SFT2D3, SGCB, SGSM2, SGTA, SH3D19, SH3PXD2A, SHFL, SHISA5, SHOX2, SIAH1, SIGIRR, SIK3, SIM2, SIPA1L1, SIPA1L2, SIRPA, SIRT2, SIRT6, SKI, SKIC3, SKIL, SLAIN2, SLC12A2, SLC12A8, SLC15A3, SLC16A14, SLC19A2, SLC1A2, SLC1A6, SLC20A1, SLC25A13, SLC25A16, SLC25A29, SLC25A36, SLC25A37, SLC30A7, SLC33A2, SLC35D1, SLC35D2, SLC35D4, SLC38A1, SLC38A9, SLC39A10, SLC39A6, SLC41A3, SLC45A4, SLC47A1, SLC4A4, SLC5A3, SLC6A15, SLC6A6, SLC7A11, SLC8A1, SLCO1C1, SLCO3A1, SLFN5, SLFNL1, SLIT2, SLITRK4, SLITRK5, SMAD2, SMARCA2, SMC4, SMCHD1, SMG1, SMU1, SNAPC3, SNCA, SND1, SNED1, SNRNP27, SNRNP70, SNTB1, SNTG1, SNX9, SOBP, SOCS2, SOCS4, SON, SORBS2, SORBS3, SOX12, SOX4, SOX6, SOX9, SP100, SP110, SP2, SPACA6, SPAG4, SPATS2L, SPCS2, SPDYE1, SPG21, SPIDR, SPIN3, SPOCK3, SREK1, SRGAP1, SRGAP2, SRP68, SRPK2, SRPRA, SRPX2, SRSF1, SRSF3, SRSF4, SRSF7, SS18, SS18L1, SSBP1, SSBP2, SSH1, SSH3, ST6GALNAC3, ST6GALNAC5, ST8SIA1, ST8SIA2, STAG2, STARD4, STAT1, STAT2, STC1, STMN1, STON2, STRAP, STT3B, STX16, STX2, STXBP4, SULF2, SUN2, SUPT16H, SUPT7L, SVIL, SYBU, SYDE2, SYF2, SYNE2, SYNGR3, SYNPO2, SYNRG, SYS1, SYT11, SYTL2, TACC1, TACC2, TAF15, TAF1C, TAF9B, TAMM41, TAP1, TAP2, TASOR2, TBC1D8, TBX4, TCAIM, TCF4, TDO2, TEAD1, TEFM, TENM2, TENT2, TET2, TFG, TFRC, TGFB1, TGFB2, TGFB3, TGFBR1, THAP6, THEMIS2, THG1L, THRAP3, TJP1, TK2, TLCD1, TLE4, TLN1, TLR3, TM2D1, TM4SF1, TM7SF3, TMED9, TMEFF2, TMEM108, TMEM131L, TMEM165, TMEM192, TMEM200A, TMEM200B, TMEM25, TMEM267, TMEM31, TMEM41A, TMEM45A, TMEM47, TMEM50B, TMEM64, TMEM70, TMEM80, TMEM87B, TMEM94, TMSB15A, TMTC1, TMTC3, TNFRSF11B, TNIK, TNPO1, TNRC6A, TOB1, TOP1MT, TOP6BL, TOX, TOX2, TP53TG3, TP53TG3B, TPBG, TPM1, TPM4, TPPP, TPR, TRA2A, TRAPPC10, TREX1, TRIB2, TRIM13, TRIM14, TRIM22, TRIM25, TRIM26, TRIM52, TRIM56, TRIM69, TRIM73, TRIM9, TRIO, TRIOBP, TRIR, TRMT10B, TRMT13, TRNP1, TRNT1, TRO, TRPC3, TRPS1, TSHZ1, TSLIG3A, TSLP, TSPAN9, TSR1, TTC28, TTC39B, TTC39C, TTL, TTLL3, TTN, TULP3, TXNIP, TXNL1, TXNRD1, TYMP, U2AF1, UACA, UBAC2, UBE2B, UBE2D3, UBE2E1, UBE2I, UBE2J1, UBE2L6, UBE3C, UBQLN2, UBXN2A, UGT8, UHMK1, UNK, UQCC5, UQCRC2, USO1, USP15, USP18, USP25, USP31, USP34, USP36, USP38, USP47, USP6NL, USP9X, UTP23, VAV3, VCAN, VEGFA, VEGFB, VGF, VGLL4, VMA12, VMP1, VPS13A, VPS13B, VPS13C, VPS53, VSIG10, WARS1, WASHC4, WASL, WDFY1, WDR17, WDR27, WHRN, WNK1, WNT5A, WSB1, WSB2, WTAP, WWP1, WWTR1, XAF1, XPNPEP3, XPO1, XRCC5, XYLT1, YAF2, YME1L1, YTHDC1, YWHAH, YY2, ZBED1, ZBED3, ZBED5, ZBTB16, ZBTB35, ZBTB38, ZBTB43, ZBTB47, ZC2HC1A, ZC3H7B, ZC3H8, ZC3HAV1, ZCCHC2, ZCCHC3, ZCCHC7, ZDHHC21, ZDHHC8, ZEB1, ZFAND6, ZFP36L1, ZFR, ZIC4, ZKSCAN1, ZMYND8, ZNF12, ZNF124, ZNF146, ZNF160, ZNF207, ZNF221, ZNF223, ZNF224, ZNF225, ZNF226, ZNF230, ZNF277, ZNF280C, ZNF284, ZNF287, ZNF292, ZNF337, ZNF354A, ZNF382, ZNF385B, ZNF397, ZNF398, ZNF407, ZNF441, ZNF445, ZNF469, ZNF48, ZNF493, ZNF503, ZNF506, ZNF514, ZNF518A, ZNF526, ZNF530, ZNF551, ZNF557, ZNF567, ZNF568, ZNF578, ZNF580, ZNF587, ZNF596, ZNF610, ZNF611, ZNF625, ZNF638, ZNF655, ZNF658, ZNF669, ZNF677, ZNF7, ZNF708, ZNF711, ZNF718, ZNF721, ZNF763, ZNF780B, ZNF785, ZNF789, ZNF791, ZNF793, ZNF800, ZNF814, ZNF83, ZNF846, ZNF85, ZNF862, ZNF93, ZNFX1, ZNHIT6, ZYG11B, ZYX

Column: ncomms8743-s6.xls-Sheet1-Unnamed_1
Caption: Supplementary Data 5The deregulated genes as detected by microarray after MEG3 and EZH2 downregulation in BT-549 cells and the overlap between the MEG3 and EZH2-dependent genes
Genes (708): ABCB10, ABHD10, ABHD2, ABLIM1, ACOT13, ACOT4, ACTR1A, ADCY7, ADRB1, ADTRP, AFTPH, AGO1, AGO3, AHI1, AHNAK, AIFM2, ALDH1B1, ALMS1, ANAPC7, ANKRD13C, ANKRD17, ANKRD55, AP2B1, AP3M1, APP, ARAF, ARFGEF2, ARGLU1, ARHGAP11A, ARHGAP19, ARL5B, ASTN2, ATF6, ATG3, ATG4C, ATG7, ATL3, ATP11A, ATP5MF, ATP7A, ATP8B2, AURKA, AURKB, B3GALNT1, B3GLCT, B4GALT6, BAIAP2L1, BCCIP, BCL2L11, BICD2, BIRC3, BIRC5, BLMH, BLOC1S6, BLTP3A, BLVRA, BMAL2, BPGM, BPNT2, BPTF, BRD4, BRF2, BRI3BP, BRWD1, BTBD8, BTG3, C18orf54, C1orf174, C20orf202, C2orf69, C3orf38, C4orf46, C6orf58, C9orf40, C9orf72, CALU, CAMTA1, CASP2, CASP3, CASP7, CCDC167, CCDC186, CCDC34, CCDC50, CCDC88A, CCNC, CCNE2, CCNYL1, CCPG1, CCSAP, CDC23, CDC25A, CDC25C, CDC50A, CDCA3, CDCA8, CDCP1, CDK6, CDS1, CEMIP2, CENPA, CENPQ, CEP128, CEP15, CEP20, CEP41, CEP43, CEP55, CEP57L1, CEP70, CEP97, CERS2, CERS6, CFAP20, CFDP1, CHD7, CHIC1, CHUK, CIP2A, CLDN11, CLIP4, CLN6, CMTM4, CMTR2, CNIH1, COX16, COXFA4L3, CREBBP, CSNK1G1, CTDSPL2, CTR9, CTSB, CTSC, CUL2, CXCL5, CXorf38, CYLD, CYTL1, CYYR1, DAZAP1, DBF4, DCAF10, DCAF12, DCAF16, DCP2, DCUN1D4, DDAH1, DECR2, DENND5B, DEPDC1, DEPDC1B, DIAPH1, DICER1, DIP2A, DMRTA2, DNAAF2, DNAJC16, DNAJC3, DOCK1, DPH6, DSG2, DTD2, DUSP3, DYNC1I2, E2F8, EAF1, ECT2, EDNRA, EEF1AKMT2, EFCAB14, EHD1, EHD4, EI24, EIF5A2, ELK1, ELL2, ELOVL5, ENPP1, ENPP4, ENTPD7, EOGT, EPB41L4B, ERCC6L, ERI1, ERI2, ERICH1, ERLIN1, ERLIN2, ERP44, ESYT2, ETS1, EVI2A, EXOC6, EZR, FAABTP, FABP5, FAM117B, FAM168A, FAM171A1, FAM199X, FAM229B, FAR2, FARP1, FASTKD1, FBXO22, FBXO33, FBXO45, FCF1, FGF7, FHIP2A, FITM2, FKBP1A, FNDC3B, FNIP1, FOXE1, FUBP1, FXR1, FYCO1, FZD5, G2E3, G3BP1, GABPB1, GABPB2, GADD45B, GALNT1, GFPT1, GGT7, GID4, GIGYF2, GK5, GMCL1, GMCL2, GNB4, GOLT1B, GON7, GPR180, GPRC5A, GPSM2, GPX1, GRPEL2, GSPT1, GSTCD, GTF2F2, GTF3A, GTSE1, GXYLT1, H2AJ, H4C3, HAGH, HAUS6, HBS1L, HDGF, HEMK2, HFE, HIC2, HIPK2, HJURP, HNRNPA3, HOOK3, HOXB9, HS2ST1, IBA57, ICE1, IFNAR1, IGF1R, IGSF3, IKBIP, IL13RA2, IL1RAP, INF2, IPPK, IQCE, ISCA2, ISOC1, ITM2B, ITSN2, IVNS1ABP, JADE2, JARID2, JUP, KBTBD8, KCMF1, KIAA1549, KIF5B, KIFBP, KLF11, KLF13, KLHL15, KLHL20, KLRC1, KLRC2, KNSTRN, KPNA5, KRR1, KYNU, LANCL1, LBR, LCLAT1, LCOR, LDLRAD3, LDLRAP1, LIFR, LMLN, LMO4, LONRF1, LPAR3, LRR1, LRRC41, LRWD1, LSM11, LSM2, LSM5, LYSMD3, LZIC, LZTFL1, M6PR, MAD2L1, MAGI1, MAGOHB, MAN1A1, MAN2A1, MAP4K4, MAP4K5, MAPK1IP1L, MAPK6, MAPK8, MAPKAP1, MAPKAPK5, MARCKSL1, MARVELD2, MAST4, MATCAP2, MBP, MBTD1, MCCC1, MCPH1, MCTP1, MDFIC, MED14, MEIOB, METTL15, MEX3C, MFAP3, MFSD1, MFSD8, MGAT4A, MGAT5, MKI67, MMAA, MMGT1, MMP14, MNS1, MOCS2, MORN2, MOSPD2, MPC2, MROH1, MRPL12, MRPL21, MRPL35, MRPS10, MRS2, MSH6, MSL1, MSTO1, MT1M, MTCL1, MTF2, MTIF3, MTMR1, MTMR12, MTMR9, MTRF1, MUC1, MYBBP1A, MYO6, MZT1, NAA40, NAB1, NABP1, NACC2, NAF1, NAP1L1, NCBP3, NCOA1, NECAP1, NEDD4, NEK2, NEK4, NEK6, NELFCD, NEMP1, NHLRC3, NLK, NMD3, NMNAT2, NMU, NPEPPS, NT5E, NUBP2, NUCB2, NUMB, NUP214, NUP58, NUP98, NXT2, OCLN, ODF2, OGG1, OSBPL1A, OSBPL3, OSGEP, OSTM1, OTUD4, PA2G4, PABPC4, PADI2, PAIP1, PALS1, PCBP2, PCYT1A, PDCD4, PDE12, PDHX, PDS5A, PEDS1-UBE2V1, PGAP1, PHAX, PHC2, PHF6, PHIP, PHTF2, PHYH, PIAS2, PIGA, PIGN, PIK3CB, PIM2, PIP4K2A, PIP5K1A, PISD, PLA2G15, PLAU, PLK1, PNO1, PNPLA8, POLE4, POLH, POLR1D, POLR2L, POLR3C, POLR3G, PON2, POU4F1, PPA2, PPFIA1, PPM1A, PPP1R7, PPP2CA, PPP2R1B, PPP2R2A, PPP3CB, PPP4R3B, PPP6C, PRDX2, PREB, PRKAR2A, PRKX, PRPF38A, PSPC1, PTMA, PTPN3, PUS7L, QSER1, QSOX2, R3HDM1, RAB1B, RAB21, RAB22A, RAB40B, RAB8A, RABGAP1L, RAD18, RASA2, RASAL2, RASEF, RBM3, RBMS2, RCOR1, RCOR3, RFK, RFLNB, RFX5, RGS20, RIC1, RIC8A, RIPK4, RMI1, RNASEH2B, RNF138, RNF141, RNF169, RNF19B, RNF32, ROCK1, ROR1, RPAP2, RPL39L, RPRD1A, RPS25, RRAGD, RRAS2, RREB1, RRP1B, RSL24D1, RTEL1, RUBCN, RWDD3, SACM1L, SAE1, SAMD4A, SAMTOR, SASS6, SBNO1, SC5D, SCCPDH, SCLT1, SCML1, SCML2, SCYL2, SDHD, SEC22A, SEC23B, SEC62, SEH1L, SELENOH, SENP1, SENP2, SERF1A, SERF1B, SESN3, SET, SETDB2, SFMBT1, SFXN3, SGMS2, SGO1, SGPL1, SH2D5, SH3GLB1, SHB, SIKE1, SIX1, SKIC8, SKIDA1, SLC16A1, SLC22A5, SLC25A30, SLC30A5, SLC30A9, SLC31A2, SLC35F5, SLC35G1, SLC39A9, SLC66A3, SLC7A1, SLCO4A1, SMAD3, SMAGP, SMARCC1, SMCO4, SMG5, SMURF2, SNAP23, SNIP1, SNRPC, SOAT1, SPA17, SPAG1, SPART, SPATA7, SPC25, SPCS1, SPECC1, SPINDOC, SPOP, SPRED1, SPTY2D1, SREK1IP1, SRGAP1, SRSF8, SSB, SSH2, SSR2, SSR3, SSX2IP, ST8SIA4, STAU2, STK38, STK39, STMN3, STX17, STX18, STYX, SUCLG2, SUCO, SUMF1, SVIP, SYAP1, TACC3, TAF8, TAF9B, TAPT1, TBC1D2, TDRKH, TEAD4, TET1, TET3, TEX30, TFAM, TFDP1, TFPI, TGFBR2, TGM2, THBS1, THEM4, THEM6, THOC1, THOC7, TJP2, TM4SF18, TMED10, TMEM126A, TMEM170B, TMEM183A, TMEM185B, TMEM97, TMF1, TMPO, TMTC4, TNFRSF6B, TNPO3, TNS3, TOP1, TOP2A, TPD52, TPD52L2, TPX2, TRAPPC9, TRIM36, TRIM44, TRIP11, TRMT10A, TRMU, TSN, TSPAN13, TUBD1, TULP4, TUSC2, TXNDC9, TXNRD2, TYW1, UBALD2, UBE2L3, UBE2N, UBE2V1, UBE2V2, UBE3A, UGGT2, ULK2, URI1, USP24, USP30, UST, UVRAG, VAMP7, VAPA, VEZT, VMA12, VMA21, VPS37A, VPS4B, VPS54, VWA8, WAC, WDR4, WDR76, WIPI2, XPNPEP1, YKT6, YOD1, YWHAZ, ZBTB10, ZBTB18, ZBTB44, ZDHHC20, ZFP28, ZNF138, ZNF200, ZNF253, ZNF283, ZNF415, ZNF546, ZNF555, ZNF571, ZNF624, ZNF664, ZNF678

Column: ncomms8743-s6.xls-Sheet1-Unnamed_2
Caption: Supplementary Data 5The deregulated genes as detected by microarray after MEG3 and EZH2 downregulation in BT-549 cells and the overlap between the MEG3 and EZH2-dependent genes
Genes (490): AASS, ABO, ACSL5, ACTA2, ACTC1, ADD3, ADGRA3, ADGRL1, ADH4, AKAP11, AKAP12, AKAP19, AKAP9, AKR1A1, AKT3, ALCAM, ANAPC10, ANK1, ANKRD12, ANKRD44, APCDD1, ARHGAP29, ARHGAP35, ARL17A, ASPHD2, ATAT1, ATF1, ATF2, ATOH8, ATP11C, ATP1B1, ATP2A2, ATPAF1, ATXN7L3, AUTS2, AVIL, BACH2, BAHCC1, BAIAP2, BAX, BCL2L11, BCOR, BHMT2, BLZF1, BNC2, BOC, BPI, C11orf96, C22orf23, C5, CACHD1, CADM1, CALCOCO1, CALML4, CASK, CBX4, CCDC190, CCZ1, CD58, CDC14A, CDC14B, CDC73, CDH11, CDH6, CDK14, CDON, CELSR2, CEP128, CHD2, CHRDL1, CIC, CLDN18, CLDN19, CLIC4, CLMN, CNOT3, CNTN4, COL5A1, COL8A1, CPEB1, CPEB4, CPNE2, CPT1A, CPXCR1, CREBRF, CREM, CSGALNACT1, CSGALNACT2, CSPG4, CSPG5, CTRL, CXXC5, CYB5R4, CYP2U1, CYS1, DACT1, DACT3, DCAF1, DCAF8, DCLK1, DDIT4L, DENND1A, DHRS3, DHX40, DIO3, DIPK1A, DMPK, DNAJC6, DNM3, DOCK1, DOCK9, DOK6, DOP1A, DSE, DSP, EBF2, EDIL3, EDNRA, EDNRB, EEIG1, EFCAB13, EGR1, EIF3L, ELAPOR2, ELAVL2, ELL3, EMP2, EPC1, ERBB3, EVA1B, EXOC3, F2R, FA2H, FAM117A, FAM135A, FAM171B, FAM241A, FAM76B, FBLIM1, FBXL7, FBXO32, FBXO43, FGF18, FGFR2, FGL1, FKBP6, FN1, FNBP4, FOXC1, FOXK2, FOXO1, GATA3, GATB, GBA3, GDF11, GDF15, GKAP1, GLCCI1, GLCE, GLE1, GLYR1, GNAZ, GNB1, GOLGA4, GPNMB, GPR137C, GRTP1, GUCY1B1, GYG2, H2BC21, HDAC3, HECA, HERPUD2, HIP1, HK2, HMOX1, HNRNPUL1, HOXC13, ICA1L, ID2, ID4, IKZF5, IL10RB, IL17RA, IL26, IL6ST, ILF3, INSL3, IRS2, ISY1, ISYNA1, ITGB1, ITPR2, ITSN1, JAG1, JAK2, JPH1, KAT5, KCNMB4, KCNT2, KCTD12, KCTD15, KIAA0513, KIZ, KLF7, KPNA4, KRAS, KRCC1, KRTAP4-7, KRTAP4-9, LAMB1, LAMP2, LAMTOR3, LARP1B, LBH, LGR6, LHX4, LIMK2, LITAF, LOC728392, LRATD2, LRRC28, LRRC41, LRRC66, LRRC8C, LRRK1, LRRN1, LSM14A, LSS, MACROD2, MAGEE1, MALRD1, MAN1A2, MAP3K2, MAPK3, MCAM, MCM6, MCOLN3, MFSD6, MOGS, MPP2, MPPED1, MSX1, MT1F, MT1M, MYL9, N4BP2L1, NACC2, NANOS1, NATD1, NCOA1, NDC1, NDE1, NDUFA5, NEB, NEGR1, NEK7, NEXN, NFATC1, NFIB, NFRKB, NID1, NLGN4X, NLRP1, NME7, NOL4L, NSD1, NUDT15, NUTF2, NXN, NXNL2, OLFM1, OLFML2A, OLFML2B, OPN5, OSBPL10, OSBPL9, OSGIN2, P4HA2, PACS2, PANK3, PBX1, PDE4A, PDGFRA, PDK3, PDS5B, PDZD2, PELI1, PGF, PGM5, PHF21A, PICALM, PLAG1, PLPP4, PLXDC1, PMEPA1, PODXL, POGLUT3, POLD3, PPM1A, PPP1R12B, PPP1R3C, PPP2R2C, PPP4R3A, PRC1, PRKAA2, PRKACA, PRKAR1A, PROCR, PROX1, PRSS35, PRUNE2, PSIP1, PSMG4, PTCD1, PTCRA, PTGIS, PTHLH, PTMA, PTPN6, PTRHD1, PXYLP1, PYGO2, QKI, RAB14, RAB15, RAB27A, RAB43, RAB7B, RABL6, RADIL, RALGPS2, RAP1GAP2, RAP2B, RBM15B, RBM33, RBM47, RBPJ, RBPMS, RBPMS2, RCOR3, REEP1, RFLNB, RGS14, RHOBTB2, RHOXF1, RIMS3, RIT1, RMP64, RNF144A, RNF207, RPS4X, RTF1, RUNX2, RXRA, RYBP, S1PR2, SALL2, SAR1B, SBSPON, SCAMP1, SCARA3, SCUBE3, SDC2, SEMA3F, SERINC4, SGSM2, SH3PXD2A, SHISA4, SHOX2, SIK2, SIM1, SIM2, SIN3A, SIPA1, SKIL, SLC22A23, SLC45A4, SLC5A11, SMAD2, SMAD6, SMAD9, SMARCA2, SMIM8, SMURF1, SNED1, SNRNP27, SOCS4, SOX4, SP3, SPATS2L, SRPK2, SRPX2, SS18, SS18L1, SSBP2, SSBP3, ST3GAL2, ST6GALNAC3, STING1, STON1, STRA6, STRBP, STRIP2, SUN1, SYNE2, SYS1, SYT14, TACC2, TAF1, TAGLN, TAMM41, TBX10, TBX18, TCF24, TDO2, TEAD1, TECPR2, TGFB2, TGFBR1, THEMIS2, THG1L, THUMPD3, TK2, TLCD5, TMEM108, TMEM121, TMEM171, TMEM184B, TMEM200B, TMEM41A, TMEM50B, TMEM87B, TNFRSF1B, TNFSF13B, TOP1MT, TOP2A, TP53INP1, TPM1, TRAF4, TRIB2, TRIM62, TRIO, TSHZ1, TSPAN15, TSPAN9, TTF2, TUB, TUBB2A, TUBB2B, UBTF, UCK1, ULK2, UQCC5, USB1, USP34, USP38, USP53, WIZ, XPR1, YES1, YWHAH, ZAR1, ZBTB3, ZBTB44, ZBTB47, ZC3HAV1, ZCCHC2, ZCCHC24, ZDHHC18, ZFAND6, ZMYM5, ZNF117, ZNF19, ZNF221, ZNF230, ZNF250, ZNF280C, ZNF286A, ZNF33A, ZNF395, ZNF469, ZNF664, ZNF704, ZNF763, ZNF789, ZNF85, ZNF93, ZNF99, ZYX

Column: ncomms8743-s6.xls-Sheet1-Unnamed_3
Caption: Supplementary Data 5The deregulated genes as detected by microarray after MEG3 and EZH2 downregulation in BT-549 cells and the overlap between the MEG3 and EZH2-dependent genes
Genes (313): ABL2, ACAD11, ADAMTS12, ADAMTS5, ADAT2, ADSL, AFF4, AKNAD1, AMMECR1, ANTXR2, AOX1, APH1B, APOL2, APP, ARIH1, ARK2N, ARL6IP5, ARL6IP6, ASAP2, ASPH, ATG5, ATPAF1, B4GALT6, BARX2, BCAP29, BCAS2, BDKRB2, BIRC3, BMAL2, BMP2, BRI3BP, BRWD1, BTG3, BTN3A1, BTN3A2, BTN3A3, C6orf58, CALHM1, CALU, CAV2, CCDC85B, CCND1, CCNF, CCNT2, CD164, CDC23, CDC50A, CDH18, CDH22, CDK15, CDK9, CENPQ, CEP83, CFAP20, CFAP97, CHM, CHMP2B, CHST11, CISD2, CLCN5, CLIP4, CMTM3, COASY, COL4A5, COX7A1, COXFA4L3, CTDSPL2, CTPS2, CTSC, CXCL5, CXCL8, CYP4V2, DCAF12, DCLRE1C, DCP2, DCUN1D1, DDAH1, DENND1B, DIRAS3, DNAI4, DOCK4, DPY19L4, DVL3, DZIP1L, E2F5, EDN1, EEA1, EIF4E, EIF5A2, EOGT, EP400, EPHA7, ERO1A, ETNK1, ETS1, EWSR1, EXT2, FAM234B, FBXO9, FER, FGF5, FYCO1, GALC, GBP3, GCLM, GDAP1, GDE1, GLRB, GNB4, GPAM, GPANK1, GPAT4, GPCPD1, GPRASP3, GRPEL2, GSTCD, GTF2H2, GTF2H5, HAS2, HEATR1, HELLS, HEXD, HMGA2, HOXA10, HPS5, HS2ST1, HSBP1L1, HSPA14, IARS2, IGFBP3, IKBIP, IL13RA2, IL1RAP, IL6R, INHBA, ISCA2, ITGAV, KBTBD6, KBTBD8, KCTD9, KDELR3, KDSR, KIF5B, KLHL15, KLHL28, KPNA5, KYNU, LMLN, LONRF1, LPAR3, LPP, LRRIQ3, LTO1, MAMLD1, MAP1B, MAP3K13, MAPK8, MAST4, MBD1, MBP, MCM9, MDM2, MED8, MESD, METTL21A, MGST3, MICU3, MID1IP1, MIF4GD, MIGA1, MMP14, MMP16, MNX1, MON2, MRS2, MSI2, MTRR, MVB12A, NEK6, NOL3, NPHP3, NRG1, NUMB, NUP43, NUP58, OGFRL1, PAIP1, PALMD, PCDHA1, PCDHA10, PCDHA11, PCDHA12, PCDHA13, PCDHA2, PCDHA3, PCDHA4, PCDHA5, PCDHA6, PCDHA7, PCDHA8, PCDHA9, PCDHAC1, PCDHAC2, PDCD4, PDGFC, PFKP, PHLDB2, PICALM, PLAGL1, PNP, PPM1B, PRKAA1, PRKG1, PRRX1, PSTPIP2, PTK7, PTPN11, PTPRJ, PTPRZ1, PUDP, RAB21, RBCK1, RBM7, RBMS3, RC3H2, RDH11, REXO2, RGMB, RGS4, RHEB, RHEBL1, RLIG1, RNF170, RRAGD, SAMD4A, SCCPDH, SCML1, SDHAF2, SENP6, SERF2, SERPINE1, SETD4, SLC16A9, SLC18B1, SLC25A36, SLC27A5, SLC30A1, SLC30A6, SLC35F5, SLC39A10, SLC39A6, SLC39A8, SLC4A4, SLC68A1, SLC6A15, SMAGP, SNAP23, SNTB2, SNX4, SNX6, SPAG17, SPCS3, SPIRE1, SPRYD7, SRSF11, ST3GAL1, ST7L, STX12, SUCO, SVIP, TATDN3, TBC1D31, TDRD3, TES, TFPI, TGM2, THUMPD2, TIPRL, TM4SF1, TMEM165, TMEM170A, TMEM268, TMEM33, TMEM45A, TP53BP2, TRAPPC13, TRIM23, TRMT10A, TWF1, UBE2K, UBE2W, UBL3, UGT8, UHMK1, USP12, VAPB, VEZT, VPS53, WRNIP1, WWC1, YAP1, YARS2, YOD1, ZBTB38, ZBTB41, ZC3H12C, ZC3HAV1L, ZNF257, ZNF365, ZNF396, ZNF607, ZNF681, ZNF77

Column: ncomms8743-s6.xls-Sheet1-Unnamed_5
Caption: Supplementary Data 5The deregulated genes as detected by microarray after MEG3 and EZH2 downregulation in BT-549 cells and the overlap between the MEG3 and EZH2-dependent genes
Genes (217): ACTA2, ACTC1, AKAP19, ALCAM, ANAPC10, ANK1, ANKRD12, ATF2, ATOH8, ATP11C, ATP1B1, ATP2A2, AVIL, BACH2, BCOR, BLZF1, BNC2, BOC, BPI, C11orf96, C22orf23, CACHD1, CADM1, CASK, CD58, CDC14A, CDC14B, CDH6, CDON, CHD2, CHRDL1, CIC, CLIC4, CNOT3, CNTN4, COL8A1, CPEB4, CREM, CSGALNACT1, CYB5R4, DACT1, DCAF8, DCLK1, DDIT4L, DHRS3, DHX40, DNAJC6, DNM3, DOCK9, DOK6, DSE, DSP, EBF2, EDIL3, EGR1, ELAVL2, ELL3, EMP2, F2R, FAM135A, FAM171B, FAM76B, FBXL7, FBXO32, FGFR2, FN1, FNBP4, FOXC1, GATA3, GATB, GLCE, GNB1, GOLGA4, GPNMB, GUCY1B1, H2BC21, HECA, HERPUD2, HMOX1, HOXC13, ID2, ID4, IL10RB, IL6ST, ILF3, IRS2, ITPR2, ITSN1, JAG1, KCNMB4, KCNT2, KCTD12, KCTD15, KPNA4, KRCC1, LAMB1, LAMP2, LAMTOR3, LOC728392, LRRN1, LSM14A, LSS, MALRD1, MAN1A2, MCAM, MFSD6, MPP2, NACC2, NDC1, NDUFA5, NEGR1, NEK7, NEXN, NFIB, NID1, NLRP1, NSD1, NUDT15, NUTF2, NXN, OLFM1, OSBPL9, OSGIN2, P4HA2, PANK3, PBX1, PDK3, PDZD2, PGF, PGM5, PICALM, PLPP4, PLXDC1, PPM1A, PPP1R3C, PRC1, PRKAR1A, PROCR, PRSS35, PSIP1, PTCRA, PTGIS, PTPN6, PXYLP1, QKI, RAB14, RAB27A, RALGPS2, RAP2B, RBM15B, RBPMS, RIT1, RNF144A, SALL2, SAR1B, SCAMP1, SDC2, SEMA3F, SERINC4, SGSM2, SH3PXD2A, SHOX2, SIM2, SKIL, SLC45A4, SMAD2, SMARCA2, SNED1, SNRNP27, SOCS4, SOX4, SPATS2L, SRPK2, SRPX2, SS18, SS18L1, SSBP2, ST6GALNAC3, SYNE2, SYS1, TACC2, TAMM41, TDO2, TEAD1, TGFB2, TGFBR1, THEMIS2, THG1L, TK2, TMEM108, TMEM200B, TMEM41A, TMEM50B, TMEM87B, TOP1MT, TPM1, TRIB2, TRIO, TSHZ1, TSPAN9, UQCC5, USP34, USP38, YWHAH, ZBTB47, ZC3HAV1, ZCCHC2, ZFAND6, ZNF221, ZNF230, ZNF280C, ZNF469, ZNF763, ZNF789, ZNF85, ZNF93, ZYX
